Paper: PMC12819694
Gene lists read by software from the paper's tables and supplementary files (Rummagene). Names were converted to human gene symbols, whatever the organism studied; row order is not kept.

Column: fimmu-16-1685796.nxml-Table_1-Primers_for_gene_expression_qRT-PCR_analysis
Genes (10): ABCG1, ACLY, ACSS2, ALDOC, CPT1A, G6PD, HK2, HMGCR, IL6, SLC2A1
